Paper: PMC9909314
Gene lists read by software from the paper's tables and supplementary files (Rummagene). Names were converted to human gene symbols, whatever the organism studied; row order is not kept.

Column: 234TableS1.doc-0-FSTL1
Genes (202): CACNB4, GRAMD1B, DCUN1D1, QKI, RBMXL1, PPP3R2, FBXL17, ESYT1, GRIN2B, AFG2A, SLC9B2, CTCF, ACACA, PPA2, PAIP2B, ARGLU1, FMNL3, PEG10, MGAM, SNTB2, MYNN, RREB1, TBC1D4, NDUFS1, CENPL, ARIH1, CHRM3, EPS15, MMD2, GPR180, N4BP2L2, CREBRF, EOGT, CLCN5, GAL3ST3, CPM, GCLC, PLEKHH1, FRRS1, RNF150, FCHO2, AGO1, XDH, RRAS2, NEDD4, IMPG1, KCND2, FDXACB1, DBI, PGR, AIG1, ATXN1, LRP2, DHX40, PAIP2, ARHGAP5, CNIH1, DGKB, RNF149, C5orf24, MYOT, PLEKHA6, VCAN, AAK1, PIGN, ZNF24, NELL2, C1QTNF3, DSG1, SACK1F, RNMT, IGFBP4, ASAP2, RWDD1, TGDS, QRSL1, ARLN, YIPF6, SBNO1, CSNK1G3, MYPN, GFI1, NRXN1, TAF9B, FAF2, NUDT4, SLC35H1, DGKI, COX7A2L, CLSTN2, CADM2, PKNOX1, GAB1, BAZ2B, CHRM2, EXTL2, USP1, MAPK6, PTP4A1, FAM162B, PHLPP2, EXD2, HPS5, ANKS6, ADAT2, OGN, SART3, DSCAM, EPB41L1, GTF2H1, GRIK4, MROH9, AKAP6, GCNT2, GCNT4, GALNTL6, IL6R, CPNE4, SMAD2, NDUFB5, VPS36, PHF20L1, MOB1B, FZD3, ATG14, FANCM, SDR16C5, POLI, SGSM1, RTKN2, WDR3, PLAG1, DIS3, NCKAP1, PDHB, PCDHB6, SCUBE1, CDC40, CBX5, DNAJC27, ACVR1C, ZNF618, HOXA13, AAGAB, CYYR1, ALAD, BIRC6, RNF217, C7orf57, SLC4A1, NOS1AP, APBB2, RAB3GAP2, NOX3, SLC8A1, HPGD, GNPTAB, CAMK4, LPGAT1, BRWD1, TRMT10A, CDYL2, RAB27A, CEP15, PDE10A, NBN, VEZT, STRADB, CX3CR1, SLC30A8, DICER1, ENY2, CNTNAP3, PAX4, TGS1, ST6GALNAC5, RNF169, CCDC82, HECW1, NPFFR2, DST, SERINC5, SLC12A6, DBT, RPRD1A, MTMR9, BRD2, KIDINS220, GPATCH11, FEM1A, FAM171A1, SLFN5, ZNF445, OPCML, RPUSD4, NAIP, KIAA1549L, CNTLN, ZBED3, WDR59, ADCYAP1R1, STX7
